Paper: PMC4990837 (part 1 of 3)
Source: Rummagene, which extracts columns of genes from supplementary tables. Genes are given as human symbols even where the study used another organism, and not in the table's order.

Column: 13040_2016_104_MOESM1_ESM.xlsx-Sheet1-MAIN_ENSG_ID
Genes (1964): CCT4, CCAR2, IPPK, CAPG, EXOSC5, TMPO, DDAH1, RBM4, BID, VCP, MCMBP, RPL27A, RRBP1, OXNAD1, GNPNAT1, CCT6A, GSTP1, CTPS1, SNRPD3, PNN, EIF2B2, HIBADH, DDX17, TRA2B, WDR18, ALDH9A1, CDV3, SORCS2, GNL3L, PRPSAP1, MAPRE1, PRPF4, MRPL47, HNRNPU, PHAX, CDK5RAP2, DDB1, ABCF1, TIMCC, PSMB4, BAX, TRIM25, SCOC, REXO4, HSDL2, SNRPC, PGM3, GLRX3, PSAP, PARP11, PIN1, SF3B4, RPS6, TRUB1, GGPS1, MCM5, FBXO22, RPL15, RNF40, CSK, API5, PLCB4, RAP1GDS1, RPL26, RPS6KA1, PLS3, MRTO4, DYNLL1, ILK, ANKHD1, VBP1, SRSF1, AHCY, PRDX5, NOP2, GLO1, ATOX1, AP2B1, MINK1, RFC2, PPP2R1A, RAB1A, IST1, PYGB, PSMD9, TIPRL, NHP2, PSMF1, PA2G4, FMO1, SRSF11, MYH10, RBBP7, MMS19, TERF2IP, SAC3D1, GTF3C1, SMARCA2, GOT1, NCKAP1, DAZAP1, RABL6, IPO7, DNMT1, TSEN54, PEX19, HTATSF1, CWC22, LRIG1, NAP1L1, MAGOHB, LIG1, SNAP29, TXLNA, RTF2, CTPS2, USP5, PUF60, NUCB2, MCM4, MCM3, AKAP8L, GFPT1, RPS10, TSLIG3B, PRRC2A, KRR1, DZIP3, LARS1, EXOSC10, GLUL, NAT10, CDK13, HSPA9, HAUS8, CAND1, AKR1B1, TXNDC12, RANBP9, PRCC, IRF2BP1, PDHB, TNPO1, CDC73, CIP2A, KHSRP, RAPH1, MRPL17, SNRPB2, IGBP1, COLGALT1, TSFM, CORO1B, MACF1, C17orf75, MYH14, DSP, METTL2A, SF1, RPL18A, BAG3, RNASE11, GNL2, GLUD1, SACM1L, EIF1, RAB10, PGM2, PSAT1, GDF9, SQSTM1, DHX29, PTPA, CPSF6, PAFAH1B2, SMG6, RPSA, USP10, MAP7D1, DCAF7, PSMC1, NELFA, CHMP5, SAE1, WWC3, FTL, USP13, ACSL3, SUCLG1, RAD54B, EIF4A3, DNAJC8, IGF2BP3, PSMC6, EIF3L, UPF1, ACOT7, CACTIN, DHX38, ATP5F1A, NOC4L, ADD3, LAP3, SF3B1, ANKFY1, SYNCRIP, SUB1, AURKA, HNRNPD, MYBBP1A, GINS3, TSNAX, DHX9, BRIX1, NAA50, TPD52L2, F8, KRI1, RPL13A, PASK, STX12, ZC3H4, SRP19, CNTN4, MOCS3, VAMP3, PSMD11, HYOU1, MRPL11, ECHDC1, PRDX1, BLMH, PPP1R21, UBQLN4, POLE3, SETD3, CKS2, NIT1, YWHAZ, ERP44, GBF1, XAB2, STIP1, DCTN4, HSP90B1, TXNRD1, EIF3D, CHERP, TRMT112, OAT, CLPX, OTUD5, VPS4B, NOTCH3, ZNF280C, EPS15L1, GEMIN4, RPL35A, MTREX, SHTN1, SHPK, RFC1, WAPL, GMPS, RSRC2, RNF126, BOD1, NHERF1, RPLP2, BAG6, CNOT9, NOL9, GMFB, SPAG17, XPOT, CKAP5, PARP1, RTRAF, EPRS1, PRPF40A, ALYREF, EIF2S1, RANBP1, MEA1, POM121, GANAB, MTHFD2, BCAT1, PSMB2, NHLRC2, GLRB, SERPINB6, MYL6, SEC16A, PCDHB15, GLRX, CLASP1, RO60, G3BP1, ERO1A, ADO, CDK1, USP15, GTF2F2, QSOX1, XPO1, SMAP1, RPLP0, CDK4, CUL1, ZC3H14, PDIA3, IPO5, HNRNPA2B1, POLR2B, DDX18, ISOC1, IDH1, RPS13, NAMPT, POLR2L, RAB1B, SHROOM4, RPUSD2, DLAT, ELAVL1, PEA15, KPNA6, CSTF2T, PPIA, CELSR2, NUTF2, RPL24, PEBP1, PUM1, FTSJ3, RNPS1, TLL2, SSB, RPS15, BARD1, FLNA, BBS1, GLCCI1, CUTC, SCRN1, CAP1, UBE4B, ZWINT, PSME1, XPO5, AIMP2, GLRX5, RBM10, POLD1, RPA3, GID8, RUVBL1, CPOX, BPNT1, GRPEL1, MTA2, ELOA, SHE, SENP2, TRMT5, FLII, PGK1, DPY30, KLC2, RPN1, ELOC, NME1-NME2, GYS1, RARS2, COPS2, MORF4L2, COPS8, MAP1S, RPAP3, GAPVD1, UNG, NSUN2, SRI, NBDY, NCOR1, RBMX, CSE1L, TTLL12, CAPN1, SEC23B, SH3BGRL3, POLR1G, RPL10, ATG3, RPS7, SERBP1, UBA3, ATP5F1B, TPRKB, BLOC1S5, PPM1G, AKAP12, RAB11B, DDX60L, CAMK2D, CHMP4B, TARS1, ZNF843, CACYBP, MCM6, ATE1, BROX, PPP1CA, NASP, SELENOF, UBE2M, RPL21, SSR3, DPYSL2, PABPC1, UBA5, THUMPD3, CA2, MRPL10, PSMB5, GCLM, DDX1, UBL4A, DPH5, SET, CCS, PIR, ATP1A1, HSPA4L, RANGRF, CCT2, CAPN2, EIF4B, POLR3C, CNN3, CUBN, SNRPA, SMC1A, THOC2, CMPK1, FBXL19, NUDT5, GLS, CUL5, CKS1B, TAGLN3, GEMIN2, ACTC1, TIAL1, MTPN, ARF4, COPB1, RPS6KA3, SHC1, NAA15, SMAD2, STRN, QARS1, SENP3, CFHR5, SEC31A, IGF2R, ANXA5, THYN1, ITIH6, RPL10A, DDX55, CDK5, UFD1, SMARCAD1, ZNF679, ENO1, IRGQ, SF3B5, SRRM2, PIN4, GYG1, AKAP1, IPO4, MARCKSL1, SYAP1, DST, EDC4, EIF3B, CRK, PLPBP, CCNI, COPS5, PLOD2, MTAP, GNS, CTH, XRCC6, FAF1, RPA1, SRRT, MRPS25, PRDX2, HNRNPA1, SLC13A2, TPI1, PRDX6, CNOT12, TCP1, RPS3A, CERT1, CSNK2A1, TUBA1B, ALKBH3, FTO, RFC4, RPS2, HSPA1B, RPL39, ETFB, ARHGDIA, ULK3, CWF19L1, SOD1, PDXDC1, EIF1B, UCK2, PGRMC2, SREK1, RPS25, UBAP2, CSNK2A2, DYNC1H1, TEX10, NOL8, CDKN2B, LARP4B, PBK, MORF4L1, HEXB, FYTTD1, POLR1C, AFTPH, PRKCI, ABCA1, GRHPR, CRYZ, ASAP1, RPA2, CLPP, LARS2, NUP214, MDN1, ARID4A, COPRS, PABPC4, SH3GLB2, SFSWAP, PPP4R2, HARS1, CCNB1, CEP170B, SRSF10, ARHGEF18, TUBA1C, KRT8, COPB2, SNX5, MAP3K2, RAD50, UBE2I, EBNA1BP2, PLEC, ANP32E, WRAP53, METAP1, RBM26, MCTS2, SNRNP70, HDLBP, HARS2, GPHN, UROD, CSTF1, MROH8, PMPCA, AKT1S1, HDGF, HNRNPH2, MSH2, TFRC, IWS1, EDRF1, NOLC1, PRRC1, MED10, ENO3, ACTR1A, OSBP, LYPLA1, RPL5, FAH, TAB1, MAPK1, CKAP4, LDHB, DNAJC7, PEX5, FKBP4, UBE2G2, TRMT61A, TIMM44, C19orf25, MANF, CAPN8, DCTN5, BRAT1, NENF, ATIC, ZC3H15, SART3, SARS1, SUPT6H, HSPA8, HNRNPUL1, S100A11, CISD2, RPS23, CHLSN, SLC22A10, CARS1, PSPC1, PGM1, RHOG, SLC15A3, SUMO2, VIRMA, ABCE1, PFDN4, MCM2, BRD2, TMA16, SLC1A1, RNH1, ALDH1A2, UBA2, ZFP36L2, NRAP, TCHP, ACTR10, SDAD1, CAPZB, LIMD1, NIBAN2, DNAJA2, PEF1, LZTFL1, PTRHD1, THOP1, CDC5L, SMC4, C1orf52, GSKIP, ADAMTS3, ATXN2L, AHNAK, RRP12, AMOT, RPL37A, EDC3, COX5A, LUC7L3, PDCD2L, SF3B3, TUBB4A, EIF4G2, CWC27, FHOD1, IMPDH2, SPEG, HAT1, ANP32A, CCDC32, U2AF2, CTTN, SSBP1, PTMS, SF3A3, RTN4, SNRNP40, GNL1, PPP5C, PQBP1, TOM1, BTF3, LDHAL6B, AFG2B, JPT1, SERPINH1, ARF1, RAI14, CYB5B, NFKBIE, PPP2CA, ZNF326, UBR5, GRSF1, NUDCD3, RANBP2, PDLIM4, NRBP1, CS, HNRNPC, ACIN1, ACVR2A, POLR2C, CASP7, PSMA1, NUBP2, GTF3C5, DARS1, DDX42, FMR1, POFUT1, STRAP, DDX23, DRG1, PPP1R14B, P4HB, POP1, NUP205, CBR1, ILF3, ABAT, HINT1, SDF4, YBX3, EIF3A, LRWD1, EDAR, PITPNB, CLINT1, AK2, DOHH, KIF5B, LSM3, RPS12, HADHA, NMD3, WBP11, DNAAF5, NUP85, COX6B1, DCUN1D5, HSPB1, BCAS2, GPATCH4, RPS9, ELOB, ZPR1, NFATC2IP, GOLGB1, NSD1, PLCG1, EIF5A2, GCN1, PSMA5, DCTN2, GTPBP4, TXN, RPL36, CNDP2, NTPCR, BLOC1S3, PPP1R12C, USP8, MDH2, PSMD12, PURA, NIT2, DENND4A, MNAT1, RIMOC1, BSCL2, RPL12, SRP68, NOP56, CUL3, VAT1, DIS3, RANBP3, DNM2, GPD1L, EEF2, PSMA7, SNAPIN, TOMM70, EXPH5, M6PR, RPLP1, RBM5, HEATR3, FSCN1, HSP90AB1, UBE2D2, RRM1, TYMS, UBAP2L, UBE2N, ALDOC, PAFAH1B3, CFAP298, MBD3, KLC1, BANF1, HUWE1, CHORDC1, UCHL3, BCCIP, RPL11, MAP2K1, SND1, RPL31, SH3PXD2A, EIF4H, RBM42, RAB21, PGD, MAGED1, MDH1, MRPL15, AFDN, ATG7, NUP188, ANKAR, YWHAG, HTT, RPE, CCDC124, CCDC6, CBS, NAP1L4, OGA, ALDH1B1, MSI1, SEC23A, USP19, ERP29, FUS, IFIT5, KPNA2, FIP1L1, NEMF, PFKM, PSMD8, NIFK, YWHAB, GPR50, LBR, HNRNPM, DR1, TIA1, CDC37, FAM50A, RPL38, TMOD2, HSPA4, TSC2, RPS16, SPC24, KDM3B, UBE2L3, GLA, PAK4, PRIM2, CTU1, FAU, AASDHPPT, PUS7, DNAH7, HSD17B12, LLGL1, RPS24, HMGB2, ARHGAP17, LRRC9, MRE11, NLE1, ECI2, H2BC11, CSPP1, SEPTIN9, DDX51, GPI, EIF4EBP2, CCDC12, MLF2, SNW1, EDF1, SEPTIN7, SPTBN1, ALDH18A1, CCT5, PPIH, PAF1, IRF2BPL, HSPA5, C6, IGF2BP1, PFKP, RPL4, PHGDH, AP3D1, F5, TSR2, ERLIN2, PRMT5, GET3, SNRPD2, TRMT6, TBC1D4, PGRMC1, OSTF1, PDXK, CFL2, TIGAR, LRRFIP1, PTPN23, SYNE1, PRDX3, PRDX4, CLTA, VPS26A, MAT2A, MRI1, TARS2, RAN, VPS41, SPTAN1, UBQLN2, FBXO7, SCAMP1, RPS8, SHMT1, DNAJB1, ADD1, CDK17, LTV1, SEPTIN5, INTS4, HP1BP3, ISLR2, DPH2, OBSCN, KPNB1, ACAT2, IDH3B, SCAMP3, SRSF6, NUP93, RPRD1A, OSBPL1A, SKP1, PRPS1, ACADS, SH3GLB1, ARFIP2, ASNS, HMOX2, GTF2F1, FUBP3, UBXN7, ACOT2, AGL, ALDH7A1, TIMELESS, CCAR1, ABRACL, BDH2, MTHFD1L, DCTN1, CELF1, IQGAP1, PPP4R1, ACOX2, SEPHS1, RPS3, PHC3, C9orf78, CPNE3, GEMIN5, DNAJA1, AKAP11, SIRT1, CTSD, UAP1, ZC3H7A, IDH3A, WTAP, PDCD5, EZR, DCTPP1, RPL18, RRP1B, SAR1A, FASN, U2SURP, TSR1, RAVER1, RNPEP, UCHL5, RNF114, TBCB, ABCD3, COMMD2, SDHA, NELFB, GAR1, U2AF1, APMAP, RPS19, RAB3GAP2, ANXA6, YRDC, CHD4, GTF2B, DDX5, NT5DC1, PFDN5, GSTCD, QSER1, USP39, IPO11, CFAP20, EIF2B3, GAPDH, PPCDC, ACAT1, SKIC3, ECI1, ECH1, PWP1, ICMT, SHMT2, PYGM, TPR, CYB5R3, OSTC, DDX20, DUSP9, PHB1, HDHD5, AARS1, CDK12, KNL1, AAMP, SETD7, ARHGEF10, HMGB3, SCFD1, ROCK1, ZFR, SNRPF, CSTF2, ACTN1, ADAM28, METAP2, EIF4A1, IRF2BP2, PICALM, RPS11, CCNA2, FGB, BTF3L4, HDDC2, AP3S1, CZIB, SNX4, SNRNP200, SRSF7, RAD21, ENAH, SCP2, UBE2D3, CIAO2B, BYSL, STAT1, CLUH, CTNND1, UBA1, LRP12, EFL1, GPS1, SPAG5, MAP4, CPM, ZNF622, ABRAXAS2, CTSB, SFPQ, GRIPAP1, CAPNS1, PSMC3, LAMTOR1, DRAP1, TUBB6, APOLD1, DNAJC17, RRM2, RNASEH2C, BSG, UBE2O, DRG2, TATDN1, ARHGAP21, NPM3, TUBB4B, BBS10, MYH9, NAE1, HSPH1, SERF2, GINS4, AKR1A1, GSK3A, PAK2, H2AC1, PSMD2, QRFPR, ACO2, MBIP, FAHD2A, PRP4K, NIF3L1, RPL29, SELENOO, RPL22, AK6, PRPSAP2, SORD, TMCO1, ADARB1, RSL1D1, PSMD7, HK2, SLC4A1AP, TWF1, TK1, PYCR3, FKBP1A, GCFC2, CCDC148, GBA1, NANS, AIMP1, PSMA6, FTH1, SLC39A7, C12orf57, PKN2, ALDH3A2, ETF1, LONP1, RUVBL2, RFC3, ZNF593, CHRNE, RHOA, CMTR1, NEFM, NUCLEOLIN, METTL1, UBR7, RPL6, ACTR2, FH, KTI12, DHX16, LRRC40, BZW1, SNX3, ARCN1, UBR4, HNRNPDL, SDF2L1, HPRT1, KCTD12, SRPK1, TNN, CD2BP2, PGP, CBFB, FLNB, PDE12, RPL7, CLNS1A, SPRTN, DNAJC2, SRSF4, PLS1, ST13, METTL14, SUCLG2, DNM1L, CFAP99, DLD, EXOSC1, TRIM28, FADD, SRP72, FDPS, SRSF9, RABGGTA, ESS2, CSDE1, PAPSS1, SHROOM2, GIGYF2, TPM4, GCSH, GARS1, TIMM13, HSPA6, ZNRD2, MIX23, HLA-C, THOC1, MRPL53, ITPA, PSMG2, STAU2, XRN2, PKM, MYG1, MYO6, SLC3A2, WDR82, PPM1B, GDI1, PSMC5, DPP6, TBCA, TALDO1, TRMT61B, PAPSS2, C5orf22, CAD, AARS2, ME2, KIF3A, ACTG1, ARHGAP1, HNRNPK, ALDOA, SNX2, PES1, IDE, ACAA1, IRS4, LLPH, GDI2, MRPS5, DDX21, PLOD1, WASHC2A, RNF10, TST, SLC7A1, MAPRE2, RCOR1, TPM3, RPS15A, NUDCD2, TMOD3, PPM1F, YARS1, PLRG1, RPL30, PTPN11, ABHD14B, C1QBP, RNF20, GBE1, WDR77, GALNT15, ILF2, BABAM2, CARM1, AKR7A2, WDR59, DDX50, HMGCS1, GNPDA2, PPID, USP7, KIFBP, VTA1, KRT18, RAB8A, PPIF, MCM7, COPS6, GALC, NT5C, ISOC2, KHDRBS1, DDX39B, MATR3, EIF4G1, DHX8, PCNA, TBR1, LMAN1, USP47, C1orf94, NUFIP2, JPT2, PYGL, PPP1R7, EIF3G, CYCS, FARSB, PTBP1, GRWD1, PSMA2, LRP1, THOC3, EIF4E, SPR, SRP54, COL2A1, RACK1, PIP4K2A, CALU, CUTA, IREB2, PARK7, ADK, RPTOR, PCBP1, LTA4H, UBQLN1, UBE3A, TBC1D13, HACD3, EFTUD2, LAS1L, ALG10, EIF3E, POLDIP3, ADSS2, SCCPDH, CYP51A1, OTOA, FOXK1, PCDH17, G3BP2, DHX15, CBX3, EGFLAM, HIP1R, CKB, SEPTIN2, RPS5, EEF1A1, THOC6, OLA1, NEDD8, SYCP2L, GEMIN8, EIF5, LSM5, CD93, EIF3F, TTN, RPS14, UQCRH, DIAPH1, TUFM, CRLF3, HSD17B10, ACP1, PSMD14, PRPF19, KIF11, NACA, CLTC, CAPZA1, UFC1, TNC, SLC27A3, SPTBN5, RPN2, NOP14, PNPO, AK1, FERMT2, TRIP6, PRPF8, CLIC4, P4HA2, PBDC1, FUBP1, P4HA1, DARS2, MYO5A, RPL14, DPYSL5, HNRNPF, MMP24OS, EXOC7, CANX, SF3B2, MVK, AHSA1, TMEM168, RAP1B, PSME3, RAB14, CEP290, DYNLRB2, UBFD1, RCN1, IGDCC3, ACO1, POLR2A, QDPR, NAXE, ERI1, CNBP, ANGPTL3, UPF3B, INTS3, CALR, DUSP3, RPS20, ZC3H11A, UNC45A, RARS1, ITGB2, ATP5PD, CDK2AP1, PFDN6, GPS2, DNAJA3, HMGB1, SLC25A20, ABCF2, ANP32B, TNXB, TKT, GSTO1, TSEN34, HBS1L, NUMB, RPL27, PTGFRN, NUP54, LRPPRC, NCAPG, MSN, POP7, CFL1, SF3A1, ERH, TSLIG3A, PATL1, HSPA14, BOLA2B, RPS27A, RFFL, RELCH, PRKCSH, DDX19A, UCHL1, TOMM34, FARSA, SRSF5, SON, TTLL5, TPT1, ANXA7, HELLS, ZYX, C11orf42, UMPS, CACNA1I, SBDS, PRMT3, NARS1, UBE2S, LRRC47, LUC7L, KIF2A, CSTF3, CALM2, NCBP1, ASPSCR1, EIF3I, GPKOW, MAT2B, SAMHD1, PRPF6, PSMD3, PACSIN2, STIL, HPS6, TBCD, NVL, GNE, TMEM201, ATP6V1A, KYAT3, ACLY, YBX1, HCFC1, REPS1, ENSA, STAT3, HNRNPR, PSMA4, EIF3C, ARPC3, AAR2, SMC2, STUB1, FGD6, CCT3, H6PD, RPL7A, NUP155, EEF1B2, HSPA12A, CRKL, NPLOC4, SRSF2, COPG1, MGST3, ILKAP, ETFA, NRDC, DCTN3, EIF4EBP1, ATP6V1H, ARL6IP5, UBA6, COTL1, RBM12B, PTGES3, FASTKD4, GSS, ZNF385D, MAPK14, HACL2, SNRPD1, PPIL4, RRS1, PKN1, PPIL1, TPP2, DNM3, UBXN1, HNRNPH3, CRTC1, DHX30, MT1F, SNX12, PIP4K2C, GABBR2, PPP1R10, RTCB, TMEM109, MRPL4, AP3B1, COPZ1, OSGIN2, MYH6, NCAPH, EHD1, TFIP11, HNRNPH1, BZW2, CIAPIN1, RCC2, IDI1, GLOD4, COPS3, PPIG, NOPCHAP1, ACADM, PPIB, GOLGA2, NELL2, LUC7L2, GTF2E2, COMMD6, SH3BGRL, ESYT1, ATP2A2, COPE, CDK2, SMC3, EEF1A2, PDCD4, DMD, GMPPA, GOLGA3, EMG1, RANGAP1, PEPD, ELAC2, MED17, CSNK2B, LARP1, EPS15, PPP1R8, IMPA1, MLST8, NSFL1C, PSMD6, RPL8, EEA1, TRMT1, PCK2, GNL3, FKBP5, TCEA1, ZCCHC8, ZNF211, CPSF2, PSMB1, NOP9, WDR44, GORASP2, GSTZ1, NUDC, PEDS1-UBE2V1, DHX57, TP53, PDCD6IP, ESD, NUP50, EPB41L3, TUBB2B, YWHAH, RCC1, SRPRB, UGP2, EIF3H, H1-4, ANXA2, G6PD, SEC23IP, NSDHL, PDLIM1, HSPBP1, CA8, SLC1A5, XRCC5, ERCC3, SF3B6, FANCI, GINS2, ACTN4, SNRPA1, GRB2, USP9X, TUBG2, DNAH11, QRICH1, RPS4X, CNOT1, HSP90AA1, CXXC1, RPL13, SCLY, NUP210, ISYNA1, NOC3L, TNRC6C, MSH6, APEH, PPM1A, RBM34, PPT1, RAC2, TRAP1, MARS1, RTCA, DENND6A, ARMC6, NCAPD2, EIF5B, SMN1, FAF2, SEC61A1, RBM15, SUGT1, NPM1, EIF5A, KIF3B, SLIT2, QKI, TMED9, BTN3A3, PCBP2, RPL3, TSN, FEN1, MRPS35, EIF3J, NSF, NDEL1, TBC1D23, LRBA, PDIA4, IGF2BP2, ARHGEF2, STMN1, LSM4, EEF1E1, SUPT5H, KARS1, LARP4, XPNPEP1, YWHAE, DENND10, ATM, HADH, DYNC1LI1, TKFC, TLN1, AGPS, PITRM1, RPRD1B, NUP153, ATP6V1G1, PCMT1, COIL, EXOSC7, PNP, YWHAQ, SRSF3, NELFCD, NDRG3, DDX6, POLR3A, SMG1, MRPS16, RDX, TIPIN, IARS1, PAICS, TAF7L, PRKAR2A, DUT, PFN1, APRT, DYNLT1, H2BC13, NXF1, PAPOLA, H1-8, CCT7, PLIN3, CETN2, RPL28, USP14, CDK6, PRPF3, IAH1, FXR2, GLMP, LPCAT1, MAP2K4, EIF2A, DDX41, ANXA11, PPA1, S100A13, DNPH1, SNX6, TIMM8B, MOV10, HNRNPA3, PYM1, CCDC27, SGTA, CEP170, RBM39, NOP58, VCL, PEAR1, DCAF15, GTPBP1, RALA, ITGB6, ADH5, RPL22L1, YTHDC2, EXOSC4, ENY2, RPL23, MS4A7, TARDBP, PSMC2, COPA, FABP5, GATD3, METTL13, EML4, LYAR, OSGEP, TCERG1, SCYL1, ALKBH5, RBM33, ATOSA, IMPDH1, XPNPEP3, UGGT1, TELO2, ITGA6, PSMA3, PPP1R12A, REXO2, LAMB1, TPPP, NONO, SPAG9, ELOF1, GIT1, SH3BGR, MEGF6, EWSR1, CCT8, SARNP, TRMT2A, AIP, DFFA, PRKRA, HLX, HNRNPL, TMED10, PRIM1, HSPD1, FOLR1, VIM, ATP6V1E1, CYRIA, PPP2R5D, CDC123, MTHFD1, NUDT21, PRMT1, IFNA8, ADI1, RAB3GAP1, LYPLA2, GART, ECHS1, DDT, MAP1B, RPL35, MED19, PDCD11, ZNF280D, CAPRIN1, PDIA6, ECPAS, PGLS, ZW10, PFDN2, RBBP4, JMJD6, TOP2B, PSME2, RPL19, ATXN10, EIF2S3, THUMPD1, CPSF7, EIF3K, CHL1, PSMD1, VTI1A, PFAS, SRM, DDX46, PAWR, HNRNPAB, SGTB, PSMD4, EEF1D, RBM7, CTNNA1, IPO9, CTNNBL1, GOT2, FXR1, C11orf58, PELP1, HMG20A, BLOC1S1, AHCYL1, TTI1, TOLLIP, MPI, PPA2, SYMPK, MED4, PSMA8, BCLAF1, MPST, STAU1, NAV2, MAGED2, WARS1, GMPPB, POLR2F, ATP6V1B2, NIPSNAP1, HECTD1, ARMC1, POGLUT3, TCOF1, PPAT, NMT1, MYL12A, SNX1, GSTM3, PPP2R1B, VPS35, RNASET2, UBE2K, HSPE1, SRP14, JAG1, SNRPB, APEX1, BAG2, EIF2B4, ADAR, RCN2, PAMR1, FKBP3, COPS4, LRRC59, PSMD13, GSPT1, TBL3, ACTR3, RPL32, LDHA, UNC13B, AP2A2, NPEPPS, NCDN, PDS5A, PSMC4, CSNK1D, SH3GL1, FBXW10

Column: 13040_2016_104_MOESM1_ESM.xlsx-Sheet1-MAIN_NAMES
Genes (1790): RBM4, ARID4A, DSP, RTCB, RFC4, SMC4, MCM2, RPL3, LRIG1, ABCF1, PSMA3, ARHGAP21, VPS41, UROD, AKAP12, ATOX1, SHMT1, RPS18, PRDX5, ASAP1, HMGCS1, PLEC, C12orf57, RPL26, GIT1, EIF4H, BTN3A3, COPS4, RANGAP1, G3BP2, DNAJA3, EEF1B2, PAMR1, BRIX1, PPIG, ECI1, TAB1, GTF3C5, DHX9, CNN3, RPL13A, TTI1, RARS2, DDX50, NUMB, PFDN5, EIF2S3, NANS, KRT8, WARS1, USP7, CPSF6, AIP, EIF4G2, PPP1CA, RPL32, BPNT1, YWHAB, CAMK2D, HAUS8, GAPDH, RAD21, MAP3K2, HNRNPAB, SRP68, NVL, COPRS, TMED10, GALNT15, TIA1, SMG6, HAT1, PPIL3, GABBR2, PGM1, MOCS3, ACTN1, RFC1, SRRT, HNRNPD, TSFM, TLL2, RBM14, CYCS, RPL21, RPS2, NUBP2, RAB3GAP1, SNRPF, TCHP, ADSS2, POLR1C, RBM10, CLIC1, RPL10A, CNOT12, PEA15, PPM1A, MYH10, NASP, MS4A7, GLS, TRAP1, CERT1, TP53, GTF2I, ANKFY1, COPS3, PPP2R5D, HSPA1A, RNF40, CPM, MAP7D1, GLRX5, NACA, RPL23, RFFL, SPRTN, HPRT1, CAPZA1, PGRMC2, COPG1, SEC61A1, SMC2, APOLD1, RNASE11, PAK2, CRTC1, MYO6, RAN, CDC5L, MAGED2, USP47, SPTBN1, GLRX, NARS1, PGM3, MAGED1, EEF1D, MRTO4, PPP2CA, BANF1, GTF2E2, HMGB2, PAFAH1B2, OSTF1, NELFA, NIT1, RPS3A, SFSWAP, NMT1, EIF2B2, USP5, TTLL12, DYNLL1, KPNA2, GAR1, PASK, PDCD5, LRP12, LRP1, WBP11, SH3BGR, NUCB2, NCKAP1, VBP1, EWSR1, PDS5A, PMPCA, ATP6V1B2, PFKM, UNG, IPO5, PLIN3, PRDX3, ASPSCR1, HMOX2, HMGB1, M6PR, SRP19, ATP6V1A, OSGIN2, LPCAT1, DHX29, NOTCH3, VAMP2, NAP1L4, STMN1, SSR3, PGM2, CBR1, PSMA5, PPAT, MRPL12, GYS1, EIF5A, TATDN1, MNAT1, IGF2BP1, NEFM, AKR1A1, TMOD2, EIF4G1, TARS2, PLS1, PGRMC1, DUSP9, PRKRA, NDRG3, SKP1, ABCF2, MAP2K4, RRP1B, ARL6IP5, PLRG1, RPL22L1, COPZ1, RPL4, ARHGEF10, FARSB, DHX16, POFUT1, EXOSC4, MEA1, PRPF19, MGST3, HDGF, RTN4, RBM5, BSCL2, IFNA8, RBM33, GINS3, MORF4L2, RBM39, BARD1, MEGF6, AKR1B1, HSPA5, HSPA6, PES1, VCL, PPP2R1A, NIPSNAP1, GMPS, EIF3C, TPPP, DCP1A, MINK1, AIMP2, CFL2, ERP29, KPNB1, SART3, WDR77, VIM, PBK, HSPA8, PPCDC, TKFC, NIFK, DOHH, DARS2, MYG1, POLR3C, SEC23A, SRP54, CWF19L1, ERO1A, PCMT1, SNRPB2, POLR3A, ZC3H7A, SMC1A, PAPOLA, G3BP1, PPA2, TUBA1B, IRF2BP2, FLNB, PFDN2, SERBP1, FKBP3, UCHL3, CSTF3, ADO, POLDIP3, UBR4, CFAP298, HTATSF1, ANXA11, PFDN6, CAD, TCERG1, ZW10, BCCIP, TPP2, COLGALT1, DCTN1, FIP1L1, OGA, PPIL4, ZC3H11A, PHB1, UCHL1, DNM2, CYP51A1, UFC1, ERLIN2, EIF4A3, POM121, CZIB, COX5A, TERF2IP, AURKA, ABCD3, SFPQ, MCTS1, ZNF622, TBC1D23, RRM1, LRBA, SRRM2, CTSD, PAPSS1, EHD1, EPB41L3, SRP72, SORCS2, SUMO2, ATXN2L, MAP1S, RCC1, AKAP1, PURA, ECHS1, RTCA, MDH1, BID, PSMC3, EZR, RPS27A, GRB2, MRPL47, PSMC2, PGLS, CPOX, SYNCRIP, DYNLRB2, OSTC, FXR2, EIF3E, SERPINB6, DUSP3, IRS4, FKBP4, TRIM28, PGD, CELSR2, TBCD, FTO, SCAMP1, WWC3, ACTR3, RPS14, NOL12, GIGYF2, GNL2, DNAJC7, SIRT1, SNRPC, NUP153, TCOF1, SCOC, ATG3, AHCY, PRDX6, BLMH, HSP90AB1, BAG6, EIF3A, RPS12, MRPL53, SEC23B, PCBP2, MYH14, HNRNPU, ARHGEF2, MED19, PFN1, SERPINH1, IPO7, UBL4A, ATE1, SCRN1, RPL6, ACAT1, UMPS, PIP4K2A, SENP3, ADAMTS3, CCDC27, RACK1, PCDH17, CCT4, EFTUD2, ADARB1, MCM4, OSBPL1A, IRGQ, SRSF6, PTPN11, SSB, PPIL1, PHGDH, PELP1, HSP90AA1, BRAT1, AKAP11, UQCRH, HBS1L, KLC2, ALDOA, BCAT1, SNRPD1, RPL11, NDEL1, DDB1, GSTCD, FTSJ3, XRCC5, TSC2, H2AC4, USP9X, LTV1, PSMD4, SCP2, LARS1, SDF2L1, CHERP, PSMA8, PSMD1, PPM1G, STAT3, PXMP2, SHROOM2, GINS4, GCFC2, HDDC2, CDK5, DPYSL5, GLUD1, NXF1, DHX30, RTF2, ISOC1, ENO1, LRRC40, YARS1, CSTF1, IPO9, MLF2, SARNP, HEXB, FAHD2A, LARP4B, QRICH1, PLCG1, GANAB, DDX17, ARHGEF18, NIT2, MVK, ACOX2, HNRNPDL, NUP50, NPEPPS, ATXN10, CALR, ILKAP, ALDH18A1, PTMS, CUTA, NUDCD2, PTGES3, PRMT1, FDPS, LAS1L, EXOSC7, EIF3G, POLR2B, EIF2B3, PSMA1, PSMD13, PHC3, ZYX, CCT3, SH3GLB2, CPNE3, FERMT2, PSMB3, UBE2D3, INTS3, UBE2S, CAPN1, OLA1, H4C2, RAC2, DDX20, RAD50, XPO1, CRLF3, SLIT2, FKBP1A, ECI2, POLG, SNX6, CAPG, ACOT2, CXXC1, YRDC, ATG7, GSTO1, GOT1, TBC1D4, PYGB, PRIM1, TSR1, NSFL1C, SGTA, PTBP1, USP10, RAB11B, MANF, SON, SCCPDH, PITPNB, THOC1, ANXA6, MRPS25, KIF5B, SEC16A, TIMELESS, MSI1, GMPPA, NUP210, SACM1L, CSDE1, MBD3, RAPH1, IQGAP1, GLOD4, GNE, TAF7L, REXO2, SLC1A5, RANBP9, TPM3, EXOSC6, EIF2S2, TXNRD1, NUP214, TAF9, DLAT, ALKBH5, YBX1, ACIN1, ESYT1, MYL6, DNM3, TRMT61A, PSMB2, ETF1, SLC39A7, NUP85, ACO1, DST, RAD54B, HIBADH, PSMA2, NT5DC1, METTL1, RNF114, MBIP, RPL8, EIF4EBP1, GLCCI1, UBQLN2, GMFB, FTH1, ELOB, POLR2L, RPS11, GBA1, EIF2S1, PSMD12, CNPY2, MPI, AK1, RPL7, TK1, TMCO1, DDX55, TUFM, CSNK1D, ASNS, SPEG, RRBP1, NSUN2, TPD52L2, C1orf94, KIF3B, TST, UBA1, RPL18, FUBP1, DDX5, PSMA7, HPS6, TAF15, ECHDC1, ZCCHC8, FTL, MDN1, PRPSAP1, PPP1R7, SLC7A1, QSER1, FAH, ME2, MAP1B, HINT1, BDH2, PNN, TOM1, PEPD, H1-4, TIMM8B, CCT6A, PLOD1, EIF3H, RPRD1A, SDAD1, AP2B1, ADAM28, MRPL4, METAP1, IDH3B, ZNF280D, HP1BP3, KIF11, NFKBIE, CACYBP, PAPSS2, GNL3, MTHFD1L, PPP4R1, PUS7, PRMT5, VPS35, TFIP11, RANBP1, FOXK1, MROH8, ULK3, ACAT2, PARK7, IREB2, MED17, EXOSC10, SF3B1, RANGRF, CELF1, ACTC1, DDX1, CCT5, RPN1, GPKOW, ATOSA, GMPPB, ILK, SENP2, SDHA, ZNF593, SRSF9, GART, RPL38, RBM7, CUBN, JPT1, NSD1, H2BC13, PSME3, QKI, PRPF3, CTH, FASN, RBBP4, LYPLA2, PKN1, SBDS, SLC27A3, PPP1R10, AARS1, KNL1, HSPD1, CFL1, ZNF211, PITRM1, YTHDC2, BSG, GATD3, DIAPH1, FH, KLC1, MT1F, CS, SNX5, TUBG2, GORASP2, FAF2, PPIH, XPNPEP1, RPL15, PPM1F, ISLR2, PRKCSH, C17orf75, TOMM34, PWP1, CHRNE, TIAL1, GFPT1, EIF2B4, EBNA1BP2, WTAP, DIS3, KDM3B, CDK13, EIF6, CA8, UGP2, COPE, C9orf78, LDHA, SMAD2, UBE2L3, PABPC4, METAP2, DDX6, ATM, RPL24, TRMT2A, MRPL17, RAB1A, ACVR2A, MRPS35, NUCLEOLIN, TRUB1, HADHA, CEP170B, HSPA4L, AP2A2, GNL1, GLRB, AHSA1, EPRS1, CSPP1, IPPK, PAWR, CHD4, MAPRE2, AAMP, ETFA, POP1, PRKCI, ATP6V1G1, GPR50, CAPZB, CCNB1, GTF3C1, RNF20, F8A1, HNRNPA3, COPB1, ATP5PD, JPT2, UBA2, IPO4, DNAH7, CASP7, CAPN2, NUDC, PRDX1, STAU2, NELFCD, SCYL1, NRBP1, SLC25A20, HYOU1, DHX38, CTNNBL1, C19orf25, MRPS16, PSMC5, VAT1, PARP11, TRMT6, NSF, TEX10, ARPC3, ANP32E, GLO1, NENF, RRP12, FBXO22, DPP6, RPS10, COPS5, BCAS2, EXOSC5, RPA3, RAB14, IGF2BP3, SMARCAD1, CKB, EIF3F, NEMF, GPI, PPP1R8, DDX41, PSMC6, AGPS, TRMT1, ITPA, SRSF1, OSGEP, CTPS1, RPS7, LSM4, CWC27, STAT1, NCBP1, EEF1G, G6PD, SRPK1, REPS1, DDX51, SH3BGRL3, UBE2I, HUWE1, PDCD4, ADD1, SOD1, MSH2, EPS15L1, CIAO2B, SNAPIN, UBR7, ATP6V1H, UBA3, TRIM25, PSMD9, PDCD2L, GLA, CLIC4, CSNK2A2, PLS3, POLD1, HSDL2, RAB10, LLGL1, RPL22, CCNA2, DDX42, CNDP2, FBXO7, GID8, MCM7, RCN1, PDLIM4, RAB8A, TMOD3, PRP4K, RPLP1, ILF2, HNRNPUL1, PRDX4, DR1, BZW1, COX6B1, THOP1, OSBP, COTL1, ACTR2, EIF3L, DPH5, GOLGA3, SRSF4, GOLGB1, PLOD2, NMD3, PSMD8, SCFD1, PKM, GTF2B, HSPA14, TRIP6, PAICS, NTPCR, CDK2, THOC3, UCHL5, CDKN2B, EIF3J, RPS3, CCT7, CNOT1, CNOT9, ADSL, ERH, ADK, RPS24, LRRC47, FAF1, GTPBP1, TXN, HNRNPF, MTAP, MRE11, POLR2F, RTRAF, POLR1G, GTF2F2, AHNAK, TPM4, FSCN1, NFATC2IP, TXLNA, DHX8, CA2, VIRMA, EIF3D, LYAR, NIBAN2, DDX19A, CDV3, GPS2, CDK12, RPL27, NCAPH, DNAJA1, RCOR1, FAM50A, RBMX, SET, CDC123, GOLGA2, CBFB, F5, DCAF7, PPT1, COMMD2, QSOX1, ACADM, ALYREF, WDR18, SUPT5H, UBE2N, SF3A3, EIF4EBP2, GARIN4, NUP155, TMED9, SGTB, HSPBP1, TMPO, DNAAF5, RO60, ACTR10, ADH5, TOMM70, CSTF2, TUBA1C, PSMA4, BBS10, USP39, RCN2, TIGAR, PICALM, MSN, ACOT7, PQBP1, IGF2R, ECPAS, SNRPB, AP3B1, ANXA5, OTOA, HGH1, ACADS, RANBP3, PEX5, RPL35, PPIB, IDE, PRPF40A, YWHAZ, UBE2D2, VAMP3, HNRNPA2B1, PRKDC, CYFIP1, TARDBP, MTHFD2, FADD, SRPRB, NUP93, ZNF385D, SUCLG1, HSD17B12, SEC31A, SH3BGRL, MACF1, GEMIN4, REXO4, TRMT112, WDR44, ITGB6, SNRPD3, CEP170, SNX4, EEF2, GINS2, GSTM3, MMS19, HNRNPH3, PBDC1, SAMHD1, YWHAH, PCDHB15, SNX1, DNAJA2, LLPH, CTNNA1, DDT, RPS15, USP8, HNRNPK, RPS17, CLTC, TBL3, NLE1, DAZAP1, ALDH1B1, CSK, PRPF4, RPRD1B, DCTN4, DCTPP1, AASDHPPT, FUS, ETFB, PRPF6, ADI1, POP7, CD93, COPS8, TTN, HNRNPR, COL2A1, MPST, NSDHL, ALDH7A1, SUGT1, ACTG1, CEP290, PPP1R12A, GDI2, XRCC6, NOPCHAP1, PIP4K2C, MTHFD1, NHP2, AAR2, RABGGTA, S100A11, NOL9, PGAM1, AFTPH, ESD, PUM1, ADD3, PSMD2, SHTN1, SNRNP40, GRIPAP1, RBM26, ELOF1, HSP90B1, DYNC1H1, CDC37, CSNK2A1, BLOC1S1, UBAP2L, KRT18, RPA1, GSKIP, MRPS5, EIF2A, TXNDC12, LIG1, PDIA4, CALU, CLINT1, CDC73, APEX1, SNX2, CNBP, RBM15, LARS2, RPS15A, KPNA6, SSBP1, EDC4, DDX46, ANXA2, GCLM, CHMP4B, HSD17B10, SNAP29, PSMF1, TPRKB, SLC13A2, RABL6, CTU1, ELOA, RPL7A, EXOSC1, STAU1, TARS1, CHL1, RAP1B, RNPS1, CAPNS1, TBC1D13, LZTFL1, CACNA1I, DNPH1, RPUSD2, DRAP1, ATP2A2, CRK, NAXE, ALDH1A2, TMEM109, PPP5C, NIF3L1, IDH1, IMPDH2, MAP4, DDAH1, CRYZ, SPTBN5, POLR2A, PSMB1, SUCLG2, PRMT3, SHMT2, SH3GLB1, DPH2, APRT, IARS1, IMPA1, RARS1, CETN2, PPA1, SCAMP3, EIF5A2, RCC2, TALDO1, CORO1B, HDHD5, RRS1, SRSF5, PAK4, LONP1, PYM1, SORD, CMPK1, STRN, MAT2B, GPD1L, PACSIN2, HACD3, PSMD6, NCOR1, SRP14, PAF1, HNRNPM, OXNAD1, EIF3B, TNPO1, ISYNA1, MCM6, RPN2, RPL37A, HK2, NAE1, DARS1, PDHB, SNRPA, NOP58, PRCC, MTA2, HSPH1, GSK3A, RPS8, RPS5, MED10, CARS1, BRD2, EXPH5, KTI12, PRPS1, GDF9, PARP1, GGPS1, CNTN4, SAE1, SEC23IP, ARMC1, PNPO, FASTKD4, MYH6, DNMT1, BAG3, PSMD14, NPLOC4, BTF3, NUTF2, ANP32B, MAP2K1, EDC3, STRAP, NEDD8, GNL3L, SH3GL1, FLNA, ANGPTL3, PSMD3, SF3A1, NCDN, UBA5, YWHAQ, DDX18, ZWINT, RDX, RAB3GAP2, ELOC, HELLS, SDF4, COPS6, TPI1, FMR1, CTNND1, ISOC2, FMO1, CAP1, PKN2, GRPEL1, PTGFRN, NAT10, PRPSAP2, GPHN, UBAP2, SNX3, HSPE1, TPT1, LBR, IGF2BP2, NUDT21, KCTD12, ATP1A1, AKAP8L, PPP1R14B, KIF2A, CLPP, RPS25, PSMD11, RANBP2, ALKBH3, PPP4R2, NONO, DDX23, CYB5B, RNASET2, RPL31, FARSA, ARFIP2, TBCE, CLNS1A, PFDN4, CCAR2, GTF2F1, XRN2, BYSL, PSMC1, P4HA1, CDK6, PA2G4, PLCB4, TSNAX, RAP1GDS1, UBQLN1, LDHAL6B, PSMB5, TYMS, RPL5, AP3D1, CLTA, UBR5, PYGL, DPYSL2, EDF1, EDAR, DCTN2, MORF4L1, PDIA3, MDH2, CFHR5, RPL17, SEPHS1, BZW2, CHORDC1, STIP1, PPME1, DRG2, SLC1A1, LRPPRC, LUC7L2, SREK1, XPO5, HSPB1, NOP56, VPS26A, SPAG5, SPAG9, EML4, GNS, LSM5, GBF1, KARS1, SAC3D1, SRSF2, WDR59, YWHAE, GSS, CKMT1B, HMGB3, RPL30, RPL27A, MYBBP1A, MAPK14, HACL2, UBE2G2, HNRNPH2, HMBS, RPL14, PRDX2, PEBP1, NELFB, ABHD14B, TBR1, RAB21, ERCC3, PSAP, SRI, TNC, PPP1R11, FEN1, CUL3, GNPDA2, CCDC6, RALA, NPM1, CDK17, KHDRBS1, TUBB4B, H1-8, ENO3, ARF1, UBA6, CCDC12, TSEN34, DYNLT1, NOC3L, GEMIN8, SRSF11, SNW1, UGGT1, CKAP5, RRM2, EIF1B, GTPBP4, EIF1, HTT, H2AC1, LUC7L, ELAC2, RPS20, HNRNPC, EEF1A1, KIFBP, PTPA, COPB2, PDIA6, XAB2, EEF1E1, HADH, EEF1A2, NRAP, SF3B4, SRSF10, RAB1B, HCFC1, MED4, CD2BP2, HNRNPH1, BAX, EEA1, SPTAN1, GRSF1, NPM3, FGD6, CANX, RPS4X, ZNF326, UNC13B, AFG2B, SRSF7, PCBP1, INTS4, MARCKSL1, FLII, AP3S1, ILF3, GLUL, SUPT6H, GSTP1, GOT2, WRAP53, FAU, ADAR, USP13, RSL1D1, PEX19, MRPL11, SNRPD2, PSMB4, EIF5, DZIP3, MCM3, C11orf58, CMTR1, GALC, RUVBL2, UBE3A, F8, TSR2, PDLIM1, CSE1L, ARHGAP1, PPIF, DNM1L, SETD3, EIF3K, ANXA7, RPL18A, UBFD1, TNRC6C, TUBB, U2AF2, NELL2, LYPLA1, CISD2, ACP1, DNAJC2, MRPL10, RNF126, POLE3, ENSA, GPS1, ERI1, ALG10, CYB5R3, CRKL, CAND1, MYH9, PRIM2, SND1, SLC4A1AP, GLMP, HARS1, FOLR1, CDK5RAP2, PABPC1, RPS28, PRPF8, ANKAR, THUMPD3, DRG1, UBE4B, DNAJB1, PAFAH1B3, LTA4H, RHOA, MATR3, ENY2, PSMC4, PSMG2, SPAG17, SRSF3, GRWD1, RPS19, PGK1, MTPN, CYRIA, AGL, RNPEP, CFAP20, FXR1, TIMM44, SF3B6, ABCE1, ZFR, VPS4B, TUBB6, FABP5, UCK2, LAP3, ATIC, NAA50, RPS9, MCM5, ELAVL1, WDR82, SUB1, CLPX, SF1, THYN1, UBE2M, RPL39, KHSRP, CCT2, CTTN, LAMB1, RAI14, SF3B3, NUP54, PSME1, ICMT, SMC3, SOD2, ROCK1, DYNC1LI1, PLPBP, KIF3A, LDHB, MAT2A, VARS1, ITGA6, RPL29, ARHGDIA, ZFP36L2, HSPA9, DHX15, OAT, UBQLN4, TOP2B, CHMP5, RPL28, ZNRD2, IPO11, MOV10, GET3, SNRNP200, TAGLN3, HECTD1, PDCD6IP, IMPDH1, AIMP1, TKT, GRHPR, GEMIN5, SETD7, SH3PXD2A, XPOT, UAP1, GBE1, ABAT, PYCR3, ECH1, EIF3I, CDK2AP1, ALDH9A1, ACTR1A, UPF3B, FGB, LARP1, RNH1, SNRNP70, IFIT5, GSTZ1, NOLC1, TFRC, ACLY, SF3B5, GSPT1, ITGB2, SLC22A10, RPS6KA1, H6PD, NUDT5, PSAT1, FYTTD1, ERP44, IGBP1, YBX3, USP14, GYG1, LMAN1, U2AF1, ZC3H15, CCNI, SAR1A, GLRX3, BROX, NAA15, BABAM2, UPF1, AKR7A2, SMARCA2, RPL12, NUDCD3, CCT8, PEF1, DCTN5, RELCH, RPS6, MRPL15, DLD, RNF10, RHOG, RFC3, MAPRE1, TIPRL, UBE2K, CSTF2T, SMG1, EMG1, CBS, C6, PRKAR2A, VTA1, CUL1, CKS2, TBCB, CKS1B, TRA2B, AKT1S1, UBE2O, DNAJC17, NOC4L, GCSH, PTPN23, RFC2, CPSF2, H2AC18, CIAPIN1, NAV2, ZC3H14, QRFPR, UNC45A, USP15, C5orf22, IGDCC3, THOC6, MTREX, ARHGAP17, EPS15, RPLP0, ACAA1, JAG1, PPM1B, TSEN54, COPS2, SF3B2, SLC3A2, DUT, PPP1R12C, ACO2, ATP5F1A, CCS, NT5C, MIF, RPA2, DCTN3, ALDH3A2, P4HA2, SYMPK, RUVBL1, TBCA, SYAP1, H2AJ, TLN1, RPS16, DCUN1D5, RPS13, FBXW10, NOL8, SPR, LUC7L3, IWS1, CTPS2, PIR, APMAP, EDRF1, SYNE1, NFS1, SNRPA1, ENAH, CAPRIN1, HNRNPL, LRRFIP1, PHAX, DNAJC8, METTL13, MCMBP, GDI1, P4HB, CKAP4, PIN1, ACTN4, TSN, APEH, MAPK1, POLR2C, PSMA6, SRM, CUL5, IDH3A, TOLLIP, POGLUT3, LAMTOR1, SMN2, ZPR1, EIF4E, TWF1, PCNA, NAP1L1, ATP6V1E1, ALDOC, UFD1, BCLAF1, ST13, PCK2, NRDC, SHC1, CBX3, COIL, HARS2, CCAR1, LARP4, BOP1, FHOD1, DHX57, SHPK, PSMD7, THUMPD1, PFKP, AFDN, ABCA1, ARCN1, PUF60, YWHAG, MLST8, RPL36, CUTC, MSH6
